Paper: PMC12215968
Source: Rummagene, which extracts columns of genes from supplementary tables. Genes are given as human symbols even where the study used another organism, and not in the table's order.

Column: 41467_2025_60642_MOESM5_ESM.xlsx-Supplementary_Data_3-Unnamed_7
Genes (1357): AAAS, AAMDC, AAMP, AARS1, AASDHPPT, ABCE1, ABCF1, ABCF2, ACAA2, ACAT2, ACLY, ACOT7, ACP1, ACSL4, ACTA1, ACTA2, ACTB, ACTC1, ACTG1, ACTG2, ACTN1, ACTN2, ACTN4, ACTR1A, ACTR2, ACTR3, ACYP1, ADH5, ADK, ADRM1, ADSS2, AFDN, AGL, AHCY, AHCYL1, AHSA1, AIFM1, AIMP1, AIMP2, AIP, AK1, AK2, AK3, AK6, AKR1B1, AKR7A2, ALCAM, ALDH18A1, ALDH1A2, ALDH2, ALDH7A1, ALDOA, ALDOC, ALG5, ALKBH6, ALYREF, AMOT, ANKLE2, ANKRD54, ANP32A, ANXA11, ANXA2, ANXA4, ANXA5, ANXA6, ANXA7, AP1B1, AP2A2, AP3B1, AP3D1, AP3S1, APEX1, API5, APMAP, APRT, ARCN1, ARHGAP12, ARHGAP17, ARHGAP18, ARHGAP35, ARHGDIA, ARHGEF1, ARL6IP4, ARL6IP5, ARMC6, ARPC3, ARPC4, ARPP19, AS3MT, ASNS, ASS1, ATAD1, ATAD3A, ATAD3B, ATIC, ATL3, ATP13A1, ATP1B3, ATP2A2, ATP5F1A, ATP5F1B, ATP5F1C, ATP5F1D, ATP5IF1, ATP5ME, ATP5PD, ATP5PO, ATP6V1B2, ATP6V1D, ATP6V1E1, ATXN2L, AUH, B2M, BAG2, BASP1, BAZ2A, BCAP29, BCAP31, BCAT2, BCKDHA, BCKDK, BCLAF1, BDH2, BICD2, BLMH, BLVRA, BLVRB, BOD1L1, BOP1, BRAP, BRCC3, BROX, BSG, BTF3, BTF3L4, BUD31, BYSL, BZW1, C15orf40, C1QBP, CA2, CACYBP, CAD, CALR, CALU, CAMSAP3, CAND1, CANX, CAP1, CAPNS1, CAPRIN1, CAPZA1, CAPZB, CARNMT1, CARS1, CASP3, CAST, CBS, CBX3, CC2D1A, CC2D1B, CCAR1, CCDC124, CCDC43, CCDC47, CCDC50, CCDC86, CCS, CCT2, CCT3, CCT4, CCT5, CCT6A, CCT7, CCT8, CD58, CD9, CDC123, CDC23, CDC37, CDK1, CDK4, CDK6, CDK9, CDV3, CEMIP2, CENPE, CEP131, CEP97, CETN3, CFAP298, CFDP1, CFL1, CFL2, CHD1L, CHD4, CHID1, CHMP1A, CHMP1B, CHMP2A, CHMP2B, CHMP4A, CHMP4B, CHORDC1, CHTOP, CHUK, CIAPIN1, CIP2A, CISD2, CIT, CKAP4, CKB, CKM, CKMT1A, CKS1B, CKS2, CLASP1, CLASP2, CLIC1, CLIC4, CLIP1, CLPB, CLPP, CLTA, CLTC, CLUH, CMPK1, CNDP2, CNN3, CNOT3, CNP, CNPY2, CNPY3, COA3, COA6, COA7, COASY, COMMD4, COMMD9, COPA, COPB2, COPE, COPG2, COPZ1, CORO1C, COTL1, COX4I1, COX6C, COX7A2, CPD, CPNE3, CPOX, CRABP2, CRBN, CRYZ, CS, CSDE1, CSE1L, CSK, CSRP2, CSTB, CTNNBL1, CTNND1, CTPS1, CTTN, CUL3, CUL4B, CYB5B, CYB5R3, CYCS, CYFIP1, CYFIP2, DAP3, DARS1, DARS2, DAZAP1, DBI, DBN1, DBNL, DCAF8, DCPH1, DCPS, DCTN1, DCTN2, DDAH1, DDB1, DDT, DDX1, DDX19A, DDX20, DDX21, DDX39A, DDX39B, DDX3X, DEK, DENR, DHFR, DHX29, DHX36, DHX9, DIAPH1, DIAPH2, DIAPH3, DICER1, DIS3, DLAT, DLD, DLST, DNAH2, DNAJA1, DNAJB1, DNAJB11, DNAJB12, DNAJC11, DNAJC13, DNAJC2, DNAJC5, DNAJC7, DNAJC8, DNAJC9, DNM1, DNM1L, DNM2, DNMT1, DOCK11, DOCK7, DOP1A, DPY30, DRG1, DSP, DSTN, DTYMK, DUT, DYNC1H1, DYNC1LI1, DYNC1LI2, DYNLL1, DYNLL2, EBP, ECHDC1, ECHS1, ECI1, EDF1, EEA1, EEF1A1, EEF1A2, EEF1B2, EEF1D, EEF1G, EEF2, EFHD2, EFTUD2, EHD1, EIF1, EIF1AX, EIF1AY, EIF2AK2, EIF2B5, EIF2D, EIF2S1, EIF2S2, EIF2S3, EIF2S3B, EIF3A, EIF3B, EIF3C, EIF3D, EIF3E, EIF3F, EIF3G, EIF3H, EIF3I, EIF3J, EIF3L, EIF3M, EIF4A1, EIF4A2, EIF4A3, EIF4B, EIF4E, EIF4G1, EIF4G3, EIF4H, EIF5, EIF5A, EIF5A2, EIF5B, ELAC2, ELAVL1, ELP1, EMC1, EMC2, EML4, ENAH, ENO1, ENOPH1, ENSA, ENY2, EPB41L3, EPHX1, EPRS1, ERC1, ERC2, ERLIN1, ERLIN2, ERO1A, ERP29, ERP44, ESYT1, ETF1, ETFB, EXOC1, EXOG, EXOSC10, EZR, FABP5, FADD, FAIM, FAM114A2, FAM120A, FAM162A, FAM50A, FAM91A1, FARSA, FARSB, FASN, FAU, FBL, FDPS, FDX1, FEN1, FERMT2, FH, FKBP10, FKBP1A, FKBP2, FKBP3, FKBP4, FKBP5, FLNA, FLNB, FLNC, FLOT1, FMR1, FSCN1, FTO, FUBP1, FUS, FXR1, G3BP1, G3BP2, G6PD, GABARAP, GABARAPL2, GALNTL5, GANAB, GAPDH, GAPVD1, GART, GATAD2B, GATB, GCLM, GCN1, GDI2, GEMIN5, GET4, GFM1, GFPT1, GGCX, GGPS1, GIGYF2, GINS1, GLA, GLO1, GLOD4, GLRX3, GLUD1, GLUL, GMFB, GMPS, GNAI2, GNB1, GOLGB1, GOLPH3L, GOT2, GPAT3, GPI, GRIPAP1, GSK3A, GSPT1, GSPT2, GSR, GSS, GSTO1, GTF2I, GTPBP1, GUK1, H1-1, H1-10, H1-2, H1-3, H1-4, H1-5, H1-6, H2AC1, H2AC11, H2AC12, H2AC14, H2AC18, H2AC20, H2AC21, H2AC25, H2AC4, H2AC6, H2AC7, H2AJ, H2AX, H2AZ1, H2AZ2, H2BC11, H2BC12, H2BC12L, H2BC13, H2BC14, H2BC15, H2BC17, H2BC18, H2BC21, H2BC26, H2BC3, H2BC5, H2BC9, H3-3A, H3C1, H4C1, H4C7, HADHA, HARS1, HBS1L, HCFC1, HDAC1, HDAC2, HDGF, HDLBP, HEBP1, HECTD1, HGS, HINT1, HK1, HK2, HMGA1, HMGA2, HMGB1, HMGB2, HMGB3, HMGCS1, HMGN1, HMGN2, HMGN3, HMGN5, HNRNPA0, HNRNPA1, HNRNPA1L2, HNRNPA2B1, HNRNPA3, HNRNPC, HNRNPD, HNRNPDL, HNRNPH3, HNRNPK, HNRNPL, HNRNPM, HNRNPU, HNRNPUL1, HOOK1, HPCAL1, HSD17B10, HSD17B12, HSP90AA1, HSP90AB1, HSP90B1, HSPA14, HSPA1A, HSPA1B, HSPA1L, HSPA2, HSPA4, HSPA4L, HSPA5, HSPA6, HSPA8, HSPA9, HSPB1, HSPBP1, HSPD1, HSPE1, HSPH1, HTATIP2, HUWE1, HYOU1, HYPK, IARS1, IDE, IDH1, IDH2, IFIT5, IGBP1, IGF1R, IGF2BP1, IGF2BP3, IGF2R, IKBKG, ILF3, IMMT, IMPDH2, INA, INPPL1, INSR, IPO9, IQGAP1, IRS4, ISYNA1, ITCH, JPT1, KARS1, KCTD12, KDM1A, KHSRP, KIF1B, KIF21A, KIF2A, KIF5B, KIFBP, KLC1, KLF15, KNTC1, KPNA1, KPNA2, KTN1, LAP3, LARP1, LARS1, LARS2, LBR, LCP1, LDHA, LDHB, LETM1, LGALS3BP, LIG1, LIMA1, LIN7A, LIN7C, LMNA, LMNB1, LMNB2, LRPAP1, LRPPRC, LRRC59, LRRFIP1, LTA4H, LUC7L2, LUZP1, LYRM7, LZTFL1, MACF1, MAGED2, MAGOH, MAGT1, MANF, MAP1B, MAP1LC3B, MAP2K1, MAP2K2, MAP2K6, MAP4, MAP4K5, MAP7D3, MAPK14, MAPK3, MAPRE1, MAPRE2, MARCKS, MARK3, MAT2A, MATR3, MCL1, MCM2, MCM3, MCM4, MCM5, MCM6, MCM7, MDH1, MDH2, ME1, MED15, METTL2B, MFN2, MIA3, MINK1, MINPP1, MMAB, MMGT1, MOB3A, MOV10, MPI, MPP2, MRM3, MRPL1, MRPL12, MRPL3, MRPL33, MRPL44, MRPL53, MRPS14, MRPS17, MRPS18B, MRPS22, MRPS23, MRPS27, MRPS34, MRPS7, MRTO4, MSH2, MSH6, MSI2, MSN, MTA2, MTAP, MTDH, MTHFD1, MTHFS, MTM1, MTMR2, MYCBP, MYDGF, MYH1, MYH10, MYH11, MYH13, MYH9, MYL6, MYO1B, MYO1C, MYO6, NAA10, NAA15, NAA50, NACA, NAE1, NAMPT, NANS, NAP1L1, NAP1L4, NAPA, NAPG, NASP, NCAPD2, NCAPG, NCAPG2, NCAPH, NCBP1, NCBP2, NCKAP1, NCLN, NDUFA5, NDUFA9, NDUFV2, NEDD8, NEFL, NEFM, NEMF, NGLY1, NIPSNAP2, NME1, NME2, NNT, NONO, NOPCHAP1, NPEPPS, NPM1, NRGN, NSDHL, NSF, NSFL1C, NSUN2, NT5C2, NT5DC1, NUCB1, NUCB2, NUCKS1, NUCLEOLIN, NUDC, NUDCD3, NUDT1, NUDT21, NUDT5, NUFIP2, NUP205, NUP58, OAT, OGFOD1, OLA1, OSBPL8, OTUB1, P4HB, PA2G4, PABPC1, PABPC3, PABPC4, PAICS, PAK2, PAPSS2, PARK7, PARP1, PARVA, PAWR, PBK, PCBP1, PCBP2, PCID2, PCMT1, PCNP, PDAP1, PDCD5, PDCD6IP, PDIA3, PDIA4, PDIA5, PDIA6, PDLIM1, PDLIM5, PEBP1, PELO, PEX19, PFDN2, PFDN5, PFDN6, PFKM, PFKP, PFN1, PFN2, PGAM1, PGAM5, PGD, PGK1, PGLS, PGM1, PGM2, PGM3, PGP, PGRMC1, PGRMC2, PHB1, PHB2, PHF5A, PHGDH, PIK3C2A, PIK3R4, PIN1, PIN4, PITHD1, PITRM1, PKM, PKP2, PLAA, PLEC, PLOD3, PLS3, PMPCA, PMVK, PNN, POGLUT3, POLA2, POLR2H, PPA1, PPFIA1, PPFIA3, PPIA, PPIB, PPIF, PPIH, PPM1G, PPME1, PPP1R12A, PPP1R7, PPP2R1A, PPP2R1B, PPP2R2A, PPP4R2, PPP4R3A, PPP5C, PRDX1, PRDX2, PRDX3, PRDX6, PREB, PRIM1, PRKAB2, PRKACA, PRKAR2A, PRKCA, PRKCD, PRKCSH, PRKDC, PRPF19, PRPF6, PRPH, PRPS1, PRPS2, PRRC2A, PRRC2B, PRRC2C, PRXL2A, PSAT1, PSIP1, PSMD11, PSMD12, PSMD4, PSMD8, PSME3IP1, PSME4, PSMG2, PTBP1, PTBP2, PTBP3, PTGES3, PTMA, PTMS, PTP4A2, PTPN11, PTPN23, PUF60, PUM1, PURA, PUS1, PUS7, PYCR2, PYGL, PYM1, QNG1, RAB10, RAB11A, RAB11B, RAB11FIP1, RAB13, RAB1A, RAB21, RAB3GAP2, RAB6A, RAB7A, RAB8A, RAB8B, RABEP1, RABGAP1, RABGAP1L, RAD50, RALA, RAN, RANBP1, RANBP10, RANGAP1, RARS1, RBBP5, RBM8A, RBMX, RBX1, RCC2, RCN1, RCN2, RDH11, RDX, REEP5, RELA, RFC2, RFC3, RFC4, RGS10, RIC8A, RIDA, RINT1, RNF20, RNPEP, ROCK1, ROCK2, RPA1, RPAP3, RPL10, RPL10A, RPL11, RPL12, RPL13, RPL13A, RPL14, RPL17, RPL18, RPL18A, RPL19, RPL21, RPL22, RPL23, RPL23A, RPL24, RPL26, RPL26L1, RPL27, RPL27A, RPL28, RPL29, RPL3, RPL30, RPL34, RPL35, RPL35A, RPL36, RPL36A, RPL36AL, RPL37A, RPL38, RPL4, RPL5, RPL6, RPL7, RPL7A, RPL8, RPL9, RPLP0, RPLP2, RPN1, RPRD1B, RPS10, RPS11, RPS12, RPS13, RPS14, RPS15, RPS16, RPS17, RPS18, RPS19, RPS2, RPS20, RPS21, RPS24, RPS25, RPS27, RPS27A, RPS27L, RPS28, RPS29, RPS3, RPS3A, RPS4X, RPS5, RPS6, RPS7, RPS9, RRBP1, RRM1, RRM2, RSL24D1, RTCB, RTRAF, RUVBL1, RXRA, RXRB, S100A13, SAE1, SAMHD1, SAP18, SAR1A, SARNP, SART3, SBDS, SCAMP3, SCFD1, SDF4, SDHA, SEC22B, SEC23IP, SEC24C, SEPTIN10, SEPTIN11, SEPTIN6, SEPTIN7, SEPTIN8, SEPTIN9, SERBP1, SERP1, SERPINB6, SERPINH1, SET, SETD3, SF3A1, SF3B2, SF3B3, SFN, SFPQ, SGPL1, SGTA, SGTB, SH3GLB1, SH3GLB2, SHMT2, SHTN1, SKIC2, SKIC3, SKP1, SLC16A1, SLC25A3, SLC25A4, SLC25A5, SLC25A6, SLC2A1, SLC3A2, SLC7A5, SLK, SMAD4, SMC1A, SMC2, SMC3, SMC4, SMYD2, SNAP23, SND1, SNF8, SNRNP200, SNRNP40, SNRPA, SNRPA1, SNRPB2, SNRPE, SNX1, SNX12, SNX2, SNX3, SNX4, SNX5, SNX6, SOD1, SOD2, SP1, SPAG9, SPART, SPC24, SPEN, SPTAN1, SPTBN1, SRI, SRP14, SRP72, SRP9, SRPK1, SRPRB, SRRT, SRSF3, SSB, SSBP1, SSNA1, SSRP1, ST13, STAMBP, STAT1, STAU1, STIP1, STK24, STK26, STK4, STMN1, STMN2, STOML2, STRAP, STX12, STX18, STX4, STX7, STXBP2, SUB1, SUGT1, SUMO2, SUMO3, SUPT16H, SWAP70, SYAP1, TACC3, TAGLN2, TALDO1, TAOK2, TARDBP, TARS1, TARS2, TBC1D10B, TBC1D13, TBC1D15, TBC1D24, TBC1D4, TBC1D9B, TBCA, TBCB, TBCE, TCEA1, TCEA2, TCEAL3, TCEAL4, TCERG1, TCOF1, TCP1, TECR, TES, TFAM, TFB1M, THOC2, THOC3, THOP1, TIGAR, TIMCC, TIMM9, TK1, TKFC, TKT, TLN1, TMA7, TMED5, TMEM102, TMOD3, TMPO, TMSB10, TMSB4X, TMX1, TMX2, TNIK, TOLLIP, TOMM20, TOR1AIP1, TPD52L2, TPI1, TPM1, TPM2, TPM3, TPM4, TPR, TPT1, TRA2A, TRAM1, TRAP1, TRAPPC2, TRIM25, TRIM28, TRIR, TSC22D4, TSFM, TSG101, TSLIG3A, TSLIG3B, TSN, TSNAX, TST, TTC1, TUBA1B, TUBG1, TUFM, TWF2, TXLNA, TXLNG, TXN, TXNRD1, TYMS, U2AF2, U2SURP, UAP1, UBA1, UBA2, UBA5, UBAP2L, UBB, UBE2C, UBE2E3, UBE2I, UBE2L3, UBE2M, UBE2S, UBE2T, UBE4B, UBFD1, UBLCP1, UBQLN1, UBQLN2, UBR2, UBXN1, UBXN4, UCHL1, UCHL5, UFC1, UFL1, UGGT1, UGP2, UMPS, UNC45A, UPF1, UQCRC2, UQCRFS1, USO1, USP10, USP15, USP47, USP5, USP7, USP8, USP9X, VAMP1, VAMP8, VAPA, VAPB, VARS1, VASP, VBP1, VCL, VCP, VDAC1, VDAC2, VDAC3, VIM, VPS26A, VPS26B, VPS29, VRK1, WARS1, WARS2, WBP2, WDR1, WDR6, WDR82, WFS1, WNT5A, XPNPEP1, XRCC5, XRCC6, YAP1, YARS1, YARS2, YBX1, YBX3, YTHDC2, YWHAB, YWHAE, YWHAG, YWHAH, YWHAQ, YWHAZ, ZC3H15, ZC3HAV1, ZFAND5, ZFAND6, ZFP91, ZMPSTE24, ZYX

Column: 41467_2025_60642_MOESM5_ESM.xlsx-Supplementary_Data_3-Unnamed_18
Genes (1379): AAAS, AAMDC, AAMP, AARS1, AASDHPPT, ABCE1, ABCF1, ABCF2, ABRAXAS2, ACAA2, ACAT2, ACLY, ACOT7, ACP1, ACSL4, ACTA2, ACTB, ACTC1, ACTG1, ACTG2, ACTN1, ACTN4, ACTR1A, ACTR2, ACTR3, ACYP1, ADH5, ADK, ADSS2, AFDN, AGL, AHCY, AHCYL1, AHSA1, AIFM1, AIMP1, AIMP2, AIP, AK1, AK2, AK3, AK6, AKR1B1, AKR7A2, ALCAM, ALDH18A1, ALDH1A2, ALDH2, ALDH7A1, ALDOA, ALDOC, ALG5, ALKBH6, ALYREF, AMOT, ANKLE2, ANKRD54, ANP32A, ANXA11, ANXA2, ANXA4, ANXA5, ANXA6, ANXA7, AP1B1, AP2A2, AP3B1, AP3D1, AP3S1, APEX1, API5, APMAP, APRT, ARCN1, ARHGAP12, ARHGAP17, ARHGAP18, ARHGAP35, ARHGDIA, ARHGEF1, ARL6IP4, ARL6IP5, ARPC3, ARPC5, ARPC5L, AS3MT, ASNS, ASS1, ATAD1, ATAD3A, ATAD3B, ATIC, ATL3, ATP13A1, ATP1B3, ATP2A2, ATP5F1A, ATP5F1B, ATP5F1C, ATP5F1E, ATP5IF1, ATP5ME, ATP5PB, ATP5PD, ATP5PF, ATP5PO, ATP6V1B2, ATP6V1D, ATP6V1E1, ATP6V1G1, ATXN2L, AUH, B2M, BAG2, BASP1, BCAP31, BCAT2, BCKDHA, BCKDK, BDH2, BICD2, BLMH, BLVRA, BLVRB, BOP1, BRAP, BRCC3, BROX, BSG, BTF3, BTF3L4, BUD31, BZW1, C15orf40, C1QBP, CA2, CACYBP, CAD, CALR, CALU, CAMSAP3, CAND1, CANX, CAP1, CAPNS1, CAPRIN1, CAPZA1, CAPZB, CARNMT1, CARS1, CASP3, CAST, CBS, CBX3, CC2D1A, CC2D1B, CCAR1, CCDC124, CCDC43, CCDC47, CCDC50, CCDC86, CCS, CCT2, CCT3, CCT4, CCT5, CCT6A, CCT7, CCT8, CD58, CD9, CDC23, CDC37, CDK1, CDK4, CDK6, CDK9, CDV3, CEMIP2, CENPE, CEP131, CETN3, CFAP298, CFDP1, CFL1, CFL2, CHD1L, CHD4, CHID1, CHMP1A, CHMP1B, CHMP2A, CHMP2B, CHMP4A, CHMP4B, CHORDC1, CHUK, CIAPIN1, CILK1, CIP2A, CISD2, CIT, CKAP4, CKB, CKM, CKMT1A, CKS1B, CKS2, CLASP2, CLIC1, CLIC4, CLIP1, CLPB, CLPP, CLTC, CLUH, CMPK1, CNDP2, CNN3, CNOT3, CNP, CNPY3, COA3, COA6, COA7, COASY, COMMD4, COMMD9, COPA, COPB1, COPB2, COPE, COPG2, COPZ1, CORO1C, COTL1, COX4I1, COX6C, CPD, CPNE3, CPOX, CRABP2, CRBN, CRYZ, CS, CSDE1, CSE1L, CSK, CSRP2, CSTB, CTNNBL1, CTNND1, CTPS1, CTTN, CUL3, CUL4B, CYB5B, CYB5R3, CYCS, CYFIP1, CYFIP2, DAP3, DARS2, DAZAP1, DBI, DBN1, DBNL, DCAF8, DCPH1, DCPS, DCTN1, DCTN2, DDAH1, DDB1, DDT, DDX1, DDX19A, DDX19B, DDX20, DDX21, DDX39A, DDX39B, DDX3X, DEK, DENR, DHFR, DHX29, DHX36, DHX9, DIAPH1, DIAPH2, DIAPH3, DICER1, DIS3, DLAT, DLD, DLST, DNAJA1, DNAJB1, DNAJB11, DNAJB12, DNAJC11, DNAJC13, DNAJC2, DNAJC5, DNAJC7, DNAJC8, DNAJC9, DNM1, DNM1L, DNM2, DNM3, DNMT1, DOCK11, DOCK7, DPY30, DRG1, DSP, DSTN, DTYMK, DUT, DYNC1H1, DYNC1LI1, DYNC1LI2, DYNLL1, DYNLL2, EBP, ECHDC1, ECHS1, ECI1, EDF1, EEA1, EEF1A1, EEF1A2, EEF1B2, EEF1D, EEF1E1, EEF1G, EEF2, EFHD2, EFTUD2, EHD1, EHD4, EIF1AX, EIF2AK2, EIF2B5, EIF2D, EIF2S1, EIF2S2, EIF2S3, EIF2S3B, EIF3A, EIF3B, EIF3C, EIF3D, EIF3E, EIF3G, EIF3H, EIF3I, EIF3J, EIF3L, EIF3M, EIF4A1, EIF4A2, EIF4A3, EIF4B, EIF4EBP1, EIF4G1, EIF4G2, EIF4G3, EIF4H, EIF5, EIF5A, EIF5A2, EIF5B, ELAC2, ELAVL1, ELP1, EMC1, EMC8, EML4, ENAH, ENO1, ENO2, ENOPH1, ENSA, ENY2, EPB41L3, EPHX1, EPRS1, ERC1, ERC2, ERH, ERLIN2, ERO1A, ERP29, ERP44, ESYT1, ETF1, ETFB, EXOC1, EXOSC10, EZR, FABP5, FADD, FAIM, FAM114A2, FAM120A, FAM162A, FAM50A, FAM91A1, FARSA, FARSB, FASN, FAU, FBL, FDPS, FDX1, FEN1, FERMT2, FH, FKBP10, FKBP1A, FKBP2, FKBP3, FKBP4, FKBP5, FLNA, FLNB, FLNC, FLOT2, FMR1, FSCN1, FSIP2, FTO, FUBP1, FUS, FXR1, G3BP1, G3BP2, G6PD, GABARAP, GABARAPL2, GANAB, GAPDH, GAPVD1, GART, GATAD2B, GATB, GCLM, GCN1, GDI2, GEMIN5, GET4, GFM1, GFPT1, GFUS, GGCX, GGPS1, GIGYF2, GINS1, GLA, GLO1, GLOD4, GLRX3, GLUD1, GLUL, GMFB, GMFG, GMPS, GNAI2, GNG5, GOLPH3L, GOT2, GPAT3, GPI, GRIPAP1, GSK3A, GSPT1, GSPT2, GSR, GSS, GSTO1, GTF2I, GTPBP1, GUK1, H1-10, H1-2, H1-3, H1-4, H1-5, H1-6, H2AC11, H2AC12, H2AC18, H2AC20, H2AC21, H2AC25, H2AC4, H2AC6, H2AC7, H2AX, H2AZ1, H2AZ2, H2BC11, H2BC12, H2BC13, H2BC14, H2BC15, H2BC17, H2BC18, H2BC21, H2BC26, H2BC3, H2BC5, H2BC9, H3-3A, H3-4, H3C1, H3C15, H4C1, H4C7, HADHA, HARS1, HBS1L, HCFC1, HDAC1, HDAC2, HDGF, HDLBP, HEBP1, HECTD1, HGS, HINT1, HK1, HK2, HMGA1, HMGA2, HMGB1, HMGB2, HMGB3, HMGCS1, HMGN1, HMGN2, HMGN3, HMGN4, HMGN5, HNRNPA0, HNRNPA1, HNRNPA1L2, HNRNPA2B1, HNRNPA3, HNRNPC, HNRNPCL1, HNRNPCL2, HNRNPCL3, HNRNPCL4, HNRNPD, HNRNPF, HNRNPH3, HNRNPK, HNRNPL, HNRNPM, HNRNPU, HNRNPUL1, HOOK1, HPCAL1, HSD17B10, HSD17B12, HSP90AA1, HSP90AB1, HSP90B1, HSPA14, HSPA1A, HSPA1B, HSPA1L, HSPA2, HSPA4, HSPA4L, HSPA5, HSPA6, HSPA8, HSPA9, HSPB1, HSPBP1, HSPD1, HSPE1, HSPH1, HTATIP2, HUWE1, HYOU1, HYPK, IARS1, IDE, IDH1, IDH2, IFIT5, IGBP1, IGF1R, IGF2BP1, IGF2BP3, IGF2R, IKBKG, ILF3, IMMT, IMPDH2, INA, INPPL1, INSR, IPO9, IQGAP1, IRS4, ISYNA1, ITCH, JPH2, JPT1, KARS1, KCTD12, KDM1A, KHSRP, KIF1B, KIF21A, KIF21B, KIF2A, KIF5B, KIFBP, KLC1, KLC2, KNTC1, KPNA1, KPNA2, KTN1, LAP3, LARP1, LARS1, LARS2, LBR, LCP1, LDHA, LDHB, LETM1, LGALS3BP, LIG1, LIMA1, LIN7C, LMNA, LMNB1, LMNB2, LRPAP1, LRPPRC, LRRC59, LRRFIP1, LSM14A, LTA4H, LUC7L2, LUZP1, LYRM7, LZTFL1, MACF1, MAGED2, MAGED4, MAGOH, MAGT1, MANF, MAP1B, MAP1LC3B, MAP2K1, MAP2K2, MAP2K6, MAP4, MAP4K5, MAP7D2, MAP7D3, MAPK14, MAPK3, MAPRE1, MAPRE2, MARCKS, MARK3, MAT2A, MATR3, MCM2, MCM3, MCM4, MCM5, MCM6, MCM7, MDH1, MDH2, ME1, MED15, METTL2B, MFN2, MIA3, MINK1, MINPP1, MMAB, MMGT1, MOB3A, MOV10, MPI, MPP2, MRM3, MRPL1, MRPL12, MRPL33, MRPL44, MRPL53, MRPS17, MRPS18A, MRPS18B, MRPS22, MRPS23, MRPS27, MRPS34, MRPS7, MRTO4, MSH2, MSH6, MSI2, MSN, MTA2, MTAP, MTDH, MTHFD1, MTHFS, MTM1, MTMR2, MYCBP, MYDGF, MYH10, MYH11, MYH14, MYH9, MYL6, MYO1B, MYO1C, MYO6, NAA10, NAA15, NAA50, NACA, NAE1, NAMPT, NANS, NAP1L1, NAP1L4, NAPA, NAPG, NASP, NCAPD2, NCAPG, NCAPG2, NCBP1, NCBP2, NCKAP1, NCLN, NDUFA5, NDUFA9, NDUFB3, NDUFV2, NEDD8, NEFL, NEFM, NEMF, NGLY1, NIPSNAP2, NME1, NME2, NNT, NONO, NOPCHAP1, NPEPPS, NPM1, NSDHL, NSF, NSFL1C, NSUN2, NT5C2, NT5DC1, NUCB1, NUCB2, NUCKS1, NUCLEOLIN, NUDC, NUDCD3, NUDT1, NUDT21, NUDT5, NUFIP2, NUP205, NUP58, OAT, OCIAD1, OGFOD1, OLA1, OSBPL8, OTUB1, P4HB, PA2G4, PABPC1, PABPC3, PABPC4, PABPC4L, PABPC5, PAICS, PAK2, PARK7, PARP1, PARVA, PAWR, PBK, PCBP1, PCBP2, PCBP3, PCID2, PCMT1, PCNP, PDAP1, PDCD5, PDCD6IP, PDIA3, PDIA4, PDIA5, PDIA6, PDLIM1, PDLIM5, PEBP1, PELO, PEX19, PFDN1, PFDN2, PFDN5, PFDN6, PFKM, PFKP, PFN1, PFN2, PGAM1, PGAM2, PGAM5, PGD, PGK1, PGK2, PGLS, PGM1, PGM2, PGM3, PGP, PGRMC1, PGRMC2, PHB1, PHB2, PHGDH, PIK3C2A, PIK3R4, PIN1, PIN4, PITHD1, PITRM1, PKM, PKP2, PLAA, PLEC, PLOD3, PLS3, PMPCA, PMVK, PNN, POGLUT3, POLA2, POLR2H, PPA1, PPFIA1, PPFIA3, PPIA, PPIB, PPIF, PPIH, PPM1G, PPME1, PPP1R12A, PPP1R7, PPP2R1A, PPP2R1B, PPP2R2A, PPP4R2, PPP4R3A, PPP5C, PRDX1, PRDX2, PRDX3, PRDX4, PRDX6, PREB, PRIM1, PRKAB2, PRKACA, PRKAR2A, PRKCA, PRKCD, PRKCSH, PRKDC, PRPF19, PRPF6, PRPS1, PRPS2, PRRC2A, PRRC2B, PRRC2C, PRXL2A, PSAT1, PSIP1, PSMD11, PSMD12, PSMD13, PSMD4, PSMD6, PSMD8, PSME3IP1, PSME4, PSMG2, PTBP1, PTBP2, PTBP3, PTCD3, PTGES3, PTMA, PTMS, PTP4A2, PTPN11, PTPN23, PUF60, PUM1, PURA, PUS1, PUS7, PYCR2, PYGL, PYM1, QNG1, RAB10, RAB11A, RAB11B, RAB11FIP1, RAB13, RAB1A, RAB21, RAB3GAP2, RAB6A, RAB7A, RAB8A, RAB8B, RAB9A, RABEP1, RABGAP1, RABGAP1L, RAD50, RALA, RALB, RAN, RANBP1, RANBP10, RANGAP1, RARS1, RBBP5, RBM8A, RBMX, RBMXL1, RBX1, RCC2, RCN1, RCN2, RDH11, RDX, REEP5, RELA, RFC2, RFC3, RFC4, RGS10, RIC8A, RIDA, RINT1, RNF20, RNF40, RNPEP, ROCK1, ROCK2, RPA1, RPAP3, RPL10, RPL10A, RPL11, RPL12, RPL13, RPL13A, RPL14, RPL17, RPL18, RPL19, RPL21, RPL22, RPL23, RPL23A, RPL24, RPL26, RPL26L1, RPL27, RPL27A, RPL29, RPL3, RPL30, RPL31, RPL34, RPL35, RPL35A, RPL36, RPL36A, RPL36AL, RPL37A, RPL38, RPL4, RPL5, RPL6, RPL7, RPL7A, RPL8, RPL9, RPLP0, RPLP2, RPN1, RPRD1B, RPS10, RPS11, RPS12, RPS13, RPS14, RPS15, RPS18, RPS19, RPS2, RPS20, RPS21, RPS24, RPS25, RPS27, RPS27A, RPS28, RPS29, RPS3, RPS3A, RPS4X, RPS5, RPS6, RPS7, RPS8, RPS9, RRBP1, RRM1, RRM2, RRP12, RSL24D1, RTCB, RTRAF, RUVBL1, RXRA, RXRB, S100A13, SAE1, SAMHD1, SAP18, SAR1A, SARNP, SART3, SBDS, SCAMP3, SCFD1, SDF4, SDHA, SDHB, SEC22B, SEC23IP, SEC24C, SEPTIN11, SEPTIN7, SEPTIN8, SEPTIN9, SERBP1, SERP1, SERPINB6, SERPINH1, SET, SETD3, SF3A1, SF3A2, SF3A3, SF3B1, SF3B2, SF3B3, SF3B5, SFPQ, SGPL1, SGTA, SGTB, SH3GLB1, SH3GLB2, SHMT2, SHTN1, SKIC2, SKIC3, SKP1, SLC16A1, SLC25A3, SLC25A4, SLC25A5, SLC25A6, SLC2A1, SLC3A2, SLC7A5, SLK, SMAD4, SMC1A, SMC2, SMC3, SMC4, SMYD2, SNAP23, SND1, SNF8, SNRNP200, SNRNP40, SNRPA, SNRPA1, SNRPB2, SNRPG, SNX1, SNX12, SNX2, SNX3, SNX4, SNX5, SNX6, SOD1, SOD2, SP1, SP100, SPAG9, SPART, SPC24, SPEN, SPTAN1, SPTBN1, SRI, SRP14, SRP72, SRP9, SRPK1, SRPRB, SRRT, SRSF3, SSB, SSBP1, SSNA1, SSRP1, ST13, STAMBP, STAT1, STAU1, STIP1, STK24, STK26, STK4, STMN1, STMN2, STMN4, STOML2, STRAP, STRBP, STX12, STX18, STX4, STX7, STXBP2, SUB1, SUGT1, SUMO2, SUMO3, SUPT16H, SWAP70, SYAP1, TACC3, TAGLN2, TALDO1, TAOK2, TARDBP, TARS1, TARS2, TBC1D10B, TBC1D13, TBC1D15, TBC1D24, TBC1D4, TBC1D9B, TBCA, TBCB, TBCE, TCEA1, TCEAL3, TCEAL4, TCERG1, TCOF1, TCP1, TECR, TES, TFAM, TFB1M, THOC2, THOC3, THOP1, TIGAR, TIMCC, TIMM9, TK1, TKFC, TKT, TLN1, TMA7, TMED10, TMED5, TMEM102, TMEM109, TMOD3, TMPO, TMSB10, TMSB15A, TMSB4X, TMSB4Y, TMX1, TMX2, TNFSF13B, TNIK, TOLLIP, TOMM20, TOP1, TOR1AIP1, TPD52L2, TPI1, TPM2, TPM3, TPM4, TPR, TPT1, TRA2A, TRAM1, TRAP1, TRAPPC2, TRIM25, TRIM28, TRIR, TSC22D4, TSFM, TSG101, TSLIG3A, TSLIG3B, TSN, TSNAX, TST, TTC1, TTN, TUBA1B, TUBB, TUBB2A, TUBB2B, TUBB4B, TUBG1, TUFM, TWF2, TXLNA, TXLNG, TXN, TXNRD1, TYMS, U2AF2, U2SURP, UAP1, UBA1, UBA2, UBA5, UBAP2L, UBB, UBE2C, UBE2D3, UBE2E3, UBE2I, UBE2K, UBE2L3, UBE2M, UBE2N, UBE2S, UBE2T, UBE4B, UBFD1, UBLCP1, UBQLN1, UBQLN2, UBR2, UBR4, UBXN1, UBXN4, UCHL1, UCHL5, UFC1, UFL1, UGGT1, UGP2, UMPS, UNC45A, UPF1, UQCRC2, UQCRFS1, USO1, USP10, USP15, USP16, USP47, USP5, USP7, USP8, USP9X, VAMP1, VAMP8, VAPA, VAPB, VARS1, VASP, VBP1, VCL, VCP, VDAC1, VDAC2, VDAC3, VIM, VPS26A, VPS26B, VPS29, VRK1, WARS1, WARS2, WBP2, WDR1, WDR6, WDR82, WFS1, WNT5A, XPNPEP1, XRCC5, XRCC6, YAP1, YARS1, YARS2, YBX1, YBX3, YTHDC2, YWHAB, YWHAE, YWHAG, YWHAH, YWHAQ, YWHAZ, ZC3H15, ZC3HAV1, ZFAND5, ZFAND6, ZFP91, ZMPSTE24, ZNF682, ZYX

Column: 41467_2025_60642_MOESM5_ESM.xlsx-Supplementary_Data_3-Unnamed_29
Genes (271): AARS1, ABCE1, ABCF1, AIFM1, ANXA2, ANXA6, ARHGDIA, ASS1, ATAD3A, ATAD3B, ATP5F1A, ATP5F1B, BCAP31, BTF3, BTF3L4, CACYBP, CALR, CANX, CARS1, CCT3, CCT4, CCT5, CCT6A, CCT8, CFAP298, CFL1, CFL2, CHMP2A, CMPK1, CPD, CTPS1, CTTN, DCTN1, DCTN2, DIS3, DLD, DNAJC7, DSTN, DYNC1H1, EEF1A1, EEF1B2, EEF1D, EEF1G, EEF2, EIF2AK2, EIF3A, EIF3B, EIF3C, EIF3H, EIF3I, EIF3L, EIF4B, EIF4G1, EIF4H, EML4, ENO1, ENO2, EPB41L3, EZR, FARSA, FAU, FEN1, FKBP3, FKBP4, FKBP5, GANAB, GAPDH, GPI, H1-2, H1-3, H1-4, H2AC11, H2AC18, H2AC25, H2AC7, H2BC11, H2BC12, H2BC12L, H2BC13, H2BC15, H2BC17, H2BC18, H2BC21, H2BC26, H2BC5, H2BC9, H3-3A, H3-4, H3-7, H3C1, H3C15, H4C1, HARS1, HDLBP, HMGB1, HMGB2, HMGB3, HMGN2, HNRNPA0, HNRNPA1, HNRNPA2B1, HNRNPA3, HNRNPC, HNRNPCL1, HNRNPU, HSP90AA1, HSP90AB1, HSP90B1, HSPA1A, HSPA1B, HSPA1L, HSPA2, HSPA5, HSPA6, HSPA8, HSPA9, HSPD1, HSPE1, HUWE1, HYOU1, IARS1, IGF2BP1, IGF2BP3, IQGAP1, JPH2, KIF21A, KIF5B, LARS1, LARS2, LDHB, LETM1, MAP4, MCM6, MRPS17, MRPS18A, MSH6, MSN, MTHFD1, MYH9, NACA, NEFM, NME2, NPM1, NT5DC1, NUCKS1, NUCLEOLIN, NUDC, P4HB, PABPC4, PAICS, PAPSS2, PARP1, PDCD5, PDIA4, PDIA6, PFDN1, PFDN2, PGAM1, PHB2, PLS3, PPIA, PPIB, PPP5C, PRDX1, PRDX2, PREB, PRKDC, PRPF6, PRRC2B, PSMD6, PTGES3, RAB8A, RAB8B, RANBP1, RDX, RPAP3, RPL10, RPL10A, RPL13, RPL14, RPL19, RPL21, RPL22, RPL23, RPL23A, RPL24, RPL27A, RPL29, RPL3, RPL31, RPL35, RPL36A, RPL4, RPL6, RPL7, RPL7A, RPL8, RPL9, RPS10, RPS11, RPS13, RPS15, RPS18, RPS19, RPS25, RPS29, RPS3, RPS3A, RPS7, RPS8, RRBP1, RSL24D1, RUVBL2, SEC23IP, SEPTIN7, SERBP1, SERP1, SET, SLK, SMC1A, SMC2, SMC3, SMC4, SND1, SNX2, SOAT1, SP100, SPTAN1, SSB, SSNA1, STIP1, STMN1, SUB1, TACC3, TAGLN2, TARDBP, TARS1, TBCA, TCP1, TFAM, THOC2, TKT, TLN1, TLN2, TMSB10, TMSB4X, TOMM20, TPM3, TPM4, TRAPPC5, TRIM28, TSN, TUFM, UBA2, UBAP2L, UBE2E3, UBE2M, UGP2, USP5, VAPA, VAPB, VCP, XRCC6, YBX1, YBX3, YWHAB, YWHAE, YWHAG, YWHAH, YWHAQ, YWHAZ
